Paper: PMC2993676
Gene lists read by software from the paper's tables and supplementary files (Rummagene). Names were converted to human gene symbols, whatever the organism studied; row order is not kept.

Column: 1476-4598-9-290-S1.DOCX-1-Gene_Name
Caption: Using iMotifs, we identified a total of 4**1**  Additional file 1Additional Reference, Table S1, Table S2, Table S3  Click here for file
Genes (26): CASP8, ELOVL6, ETV1, FGL2, GABBR1, IL6R, INPP5F, LDLRAP1, LMO2, MICB, MKRN1, MMP2, NEFH, NUDT11, PHTF2, PRKAR2B, PRNP, RPS6KA5, RUBCN, SACS, SLAMF8, STOM, TFAP2C, TMEM131L, TRIM2, UCHL1

Column: 1476-4598-9-290-S1.DOCX-2-Gene_Name
Caption: Using iMotifs, we identified a total of 4**1**  Additional file 1Additional Reference, Table S1, Table S2, Table S3  Click here for file
Genes (19): AHI1, ALOX15B, BTG3, EEF1B2, GZMK, IL22RA1, KIF14, KIT, KMO, MBP, NCF2, NRCAM, PIK3R3, PRKCB, RAB29, RAC2, SLC6A16, TBC1D8, TFEC

Column: 1476-4598-9-290.nxml--Paediatric_Dataset
Caption: We sought to identify candidate TFs responsible for the prominent over-expression of the miR-**3**  Transcription factors up-regulated in YSTs versus germinomasNameGATA6TCF7L1SMARCA1TCF7L2GATA3SOX11PAX6HES1PITX2MAF
Genes (10): GATA3, GATA6, HES1, MAF, PAX6, PITX2, SMARCA1, SOX11, TCF7L1, TCF7L2
